Paper: PMC9679279
Gene lists read by software from the paper's tables and supplementary files (Rummagene). Names were converted to human gene symbols, whatever the organism studied; row order is not kept.

Column: Data_Sheet_1.DOCX-0-Gene
Caption: the background. A pink lace-like osteoid matrix suggested the diagnosis of osteosarcoma (Figures 1D,E, **Supplementary Figure 2**)  Click here for additional data file
Genes (11): SMAD4 NF1 NF2 TSHR FARSB ATM GLIS3 FGFR4 TSC2 LRP1B KMT2C
